Paper: PMC10267985
Gene lists read by software from the paper's tables and supplementary files (Rummagene). Names were converted to human gene symbols, whatever the organism studied; row order is not kept.

Column: fphar-14-1091177.pdf-2-Gene_name
Genes (5): TP53 MYC GRB2 YWHAZ CDK2
